Source: Rummagene, which extracts columns of genes from supplementary tables. Genes are given as human symbols even where the study used another organism, and not in the table's order.

Genes (33): RDH16, HSD11B1, CELA3A, INMT, NXPE4, ADH1B, HBG1, MAOB, HPGD, ARG1, LGALS1, CALB1, KRT19, MATN2, ACTA1, TNNI3, HAO2, AMY2A, SULT2A1, ABAT, ALPI, DIO3, CTRB1, PRSS3, CELA1, CPB1, SULT1A1, DPP4, NAALADL1, PRSS2, HLA-DRA, SLC5A8, CPA1
Column: gb-2010-11-5-r55.nxml--Gene
Caption: genes as those with ten-fold or more differences in the expression levels between stages 5**3**  Adult specific genes with ≥10-fold expression at stage 66 versus stage 53SLC5A8ARG1MATN2INMTHSD11B1NAALADL1AMY2ACPA1RDH16ADH1BKRT19SULT2A1ACTA1CELA1CTRB1ABATHAO2HPGDELA3HLA-DRASULT1A1NFIX2CALB1DPP4TNNI3MAOBCPB1FAM55DALPIHBG1PRSS2PRSS3LGALS1DIO3

Paper: PMC2898076
